Paper: PMC13398948
Gene lists read by software from the paper's tables and supplementary files (Rummagene). Names were converted to human gene symbols, whatever the organism studied; row order is not kept.

Column: FEB4-9999-0-s001.docx-1-Unnamed_0; FEB4-16-1813-s001.docx-1-Unnamed_0
Genes (10): C17orf78 CALCB CDH22 CER1 IFNL1 MKRN3 OR10Q1 PROK1 SERPINB7 SIX3

Column: FEB4-9999-0-s001.docx-2-; FEB4-16-1813-s001.docx-2-
Genes (52): AMER3 AQP5 ATP6V0A4 BEST3 BPIFB2 C17orf78 CALB1 CALCB CDH22 CDH7 CER1 CLDN18 CNDP1 CPS1 CYP1A1 EYA1 FAM177B FGL1 GATA4 GATA5 GP2 HABP2 HAVCR1 IFNL1 IGF2 INS-IGF2 ITLN2 KIR2DL1 KRT31 LMX1A MKRN3 NMUR2 NOTUM OR10Q1 OTC PPBP PROK1 PRSS21 RGR SERPINA7 SERPINB3 SERPINB4 SERPINB7 SHISA9 SIX3 SLC14A1 SLC26A9 SLCO1A2 SULT1E1 UGT1A1 UGT2B4 UPK1A
